Paper: PMC11972516
Source: Rummagene, which extracts columns of genes from supplementary tables. Genes are given as human symbols even where the study used another organism, and not in the table's order.

Column: 13287_2025_4281_MOESM1_ESM.xlsx-Proteins-Ensembl_Gene_ID
Genes (838): A2M ABCA1 ABCA4 ABCA7 ABCB11 ABCC10 ABCC11 ABCC5 ACACB ACAD8 ACAD9 ACOT13 ACP2 ACTB ADAD2 ADAMTS18 ADAP2 ADCK2 ADCY5 ADGRD1 ADGRG4 ADH6 AEBP1 AFDN AFG2A AGBL3 AGBL5 AGO2 AHCTF1 AHI1 AHNAK AHNAK2 AK8 AKAP8L AKAP9 ALDH6A1 AMD1 AMOTL2 AMPD2 ANAPC1 ANAPC5 ANKAR ANKMY1 ANKRD11 ANKRD13A ANKRD20A1 ANKRD30A ANKRD36B ANKRD55 ANKS6 ANLN ANO4 ANTKMT AP3D1 AP4E1 APBB1 APOBEC3B APOE APOL4 AQP9 ARID4B ARL6 ARRDC2 ARSI ASB16 ASCC2 ASPM ASXL1 ATAD2B ATAD5 ATF6 ATG2A ATP13A1 ATP6V0A1 ATP6V1C1 ATP7A ATRX AXDND1 B3GALT6 B4GALNT3 BCAS3 BCAT2 BDH2 BICD1 BIVM-ERCC5 BMPER BPI BPTF BRAF BRD10 BRSK1 BTN1A1 C10orf120 C10orf71 C14orf93 C15orf62 C19orf53 C1QTNF8 C1orf116 C22orf39 C2orf42 C3AR1 C4orf33 C9orf72 CACNG7 CALCR CALHM4 CAMSAP2 CARD10 CARS2 CASK CASTOR1 CCDC146 CCDC190 CCDC33 CCDC77 CCDC81 CD40LG CD47 CD79A CDC16 CDC20 CDC42BPG CDH17 CDH23 CDK5R2 CDK5RAP2 CDYL CEMIP CENPQ CEP104 CEP295 CFAP20DC CFAP47 CFAP54 CFAP99 CHAMP1 CHD2 CHD4 CHRM4 CHST7 CIZ1 CLASP2 CLCN2 CLPB CLSTN3 CLTC CNTN1 COA8 COL6A6 COL7A1 COMMD3-BMI1 COPS4 COPZ1 CPLANE1 CPT1A CPT1B CPVL CRACD CREBBP CROCC CRTC1 CS CSRP1 CTNNB1 CUBN CWF19L1 CWH43 CYFIP2 CYP1A2 CYP26A1 D2HGDH DAOA DBR1 DCAF6 DCC DCLRE1C DCTN2 DDHD1 DDI2 DDIT4L DDX19A DDX21 DDX54 DDX59 DENND3 DENND4B DET1 DHRS7 DICER1 DLGAP2 DMBT1 DMXL2 DNAH10 DNAH12 DNAH17 DNAH2 DNAI7 DNAJA4 DNAJC13 DNAJC2 DNAL1 DNM1 DOCK11 DONSON DPEP3 DPP6 DPY19L1 DPYSL5 DSG1 DTHD1 DUSP11 DYNC1H1 DYRK3 E2F8 EDA EDRF1 EFCAB5 EFNB1 EFS EGF EHBP1 EIF3CL ELAPOR2 ELFN2 ELP6 ENDOV EOMES EPB41L1 EPB41L4A ERC1 ERCC3 ERCC6L ERLEC1 ESCO2 ESPN ESRP2 ESRRG ESYT2 EXD3 EYS F5 FAM120A FAM149B1 FAM228B FAM234A FAM47E FAM78B FAM90A12 FANCD2 FBXL12 FBXL20 FBXO47 FCGR2A FER1L6 FGD6 FILIP1L FITM2 FMNL1 FMNL2 FNDC1 FOXD1 FOXF2 FREM1 FREM3 FRG2B FRMD1 FRMD4A FRMD4B FRMD5 FSD2 FUZ FYN GAB4 GALNT5 GAS6 GBP1 GBP5 GBP7 GDF3 GET1-SH3BGR GIPR GLRB GPALPP1 GPATCH2L GPR143 GPR179 GPR37 GRAP GRIN2D GSG1 GTF2E2 GUCY2F H1-2 H1-3 H2AZ1 HACD1 HACE1 HAT1 HEATR4 HECTD1 HERC2 HIVEP1 HMCN1 HNRNPLL HPGD HSD11B2 HSD17B11 HTR1F HTRA2 HYAL4 IBA57 ICE1 IDH3G IFI16 IFNL4 IFT140 IFT70A IGF2BP3 IGF2R IGFBP5 IGLL1 IL17RE INPP5F IPO8 IPO9 IQCF1 IQCN IRAG1 ISOC1 ISX ITGA1 ITGB8 ITPR1 ITPR2 ITSN2 IWS1 JAK1 JAKMIP3 JPH1 JRK KANSL3 KCND2 KCNG2 KCNH8 KCNK18 KCNT2 KCNV2 KDM3A KDM3B KIAA0586 KIAA0753 KIAA1210 KIF26B KIFAP3 KIFC3 KIZ KLF10 KLHDC4 KLHL13 KLHL29 KLHL33 KMT2B KRT72 KRT73 KSR2 LAMC3 LBX2 LCOR LDHA LENG8 LIG1 LLGL2 LMNTD1 LMOD1 LOC400499 LONP2 LOXHD1 LPCAT2 LRGUK LRP5 LRRC10B LRRC53 LRRC63 LRRC69 LRRFIP1 LRRIQ1 LRRTM4 LRTM3 LSM5 LUC7L3 LYST LYVE1 MACF1 MAN2A1 MAOB MAP3K1 MAP3K14 MAP3K15 MAP3K3 MAP3K4 MAP3K5 MAP3K6 MAP4 MAP4K5 MAPK8IP3 MARK3 MAST4 MCOLN2 MED13 MED29 MED30 MEGF6 MFAP1 MFSD6L MICAL3 MICU1 MIDEAS MIF4GD MIPEP MISP3 MKI67 MKRN2OS MLST8 MMP19 MMP9 MMRN1 MORC4 MOS MOSPD3 MPHOSPH10 MROH2B MRPL16 MRPL23 MRPL44 MRPL51 MRPS25 MRPS26 MSX1 MT1G MT2A MTFR2 MTRES1 MTX3 MXRA5 MYBPHL MYCL MYH15 MYH2 MYO18A MYO3A MYO5C MYORG MYOT MYT1L MZT2B N4BP3 NAALADL2 NAGPA NALCN NAV2 NBAS NBPF1 NBPF10 NBPF4 NCAPG NDRG4 NDUFB4 NDUFC2-KCTD14 NDUFV1 NEB NEDD4L NEIL1 NEK11 NEK4 NEMF NFATC1 NIN NKIRAS2 NLRP14 NLRP6 NOL8 NOL9 NOLC1 NOP2 NPEPPS NPR2 NPVF NR1H2 NSF NUB1 NUDT5 NUGGC NUP107 NUP85 NUP88 NUP98 NXPE2 OAS3 OCIAD2 ODAD3 ODF2L OR4S2 OR5H15 OR6T1 OR8G1 OVOL3 OXLD1 P2RX6 PACS1 PAFAH1B1 PAGE2B PAXX PCDHGA10 PCK1 PCNT PDLIM7 PDS5B PDZD2 PDZD8 PEPD PGP PHF20 PHF20L1 PHF3 PHLDB2 PHLPP1 PHOSPHO1 PIBF1 PICALM PIEZO2 PIK3C3 PIK3CB PIP4K2C PIP5K1A PIP5K1C PITPNM2 PITRM1 PKD1L3 PLA2G6 PLCB1 PLCE1 PLEKHA7 PLEKHH3 PLEKHO2 PLK2 PLXNA4 PNLIPRP3 PNPT1 POC1A PODNL1 POGLUT1 POLR2A POLR3E POMT1 POTEF POU6F1 PPFIA3 PPID PPP1R15A PPP1R35 PPP1R3C PPP2R5A PRKD3 PRKDC PROSER3 PRPF6 PRR12 PRR16 PRRC2B PSMA3 PSMD6 PSME4 PSRC1 PTP4A2 PTPRJ PTPRN2 PTX4 PXMP2 PXYLP1 PYROXD2 QARS1 RAB2A RAB3IL1 RAB8B RAI1 RAI14 RALGAPA1 RAP1GAP2 RASGRP3 RCOR3 RERG RERGL REXO1 RFPL4B RGPD6 RGS3 RHOA RHOH RIF1 RIMS2 RIOK1 RNASEH2B RNF111 RNF130 RNF148 RNF167 RNF170 RNF19B ROCK2 ROS1 RPAP3 RPGRIP1 RPL10 RPRD1B RPS2 RPS4Y1 RRS1 RSAD2 RTN1 RTTN RWDD4 SACK1E SAE1 SAMD12 SAMD14 SAMD3 SAMD9L SAMSN1 SAP30BP SBF2 SCAF4 SCEL SCML4 SCN7A SCRIB SEC24A SEMA3D SENP6 SERPINA9 SETD1B SGIP1 SGK1 SGO2 SH3TC1 SHANK1 SHISA2 SHISA7 SHISA9 SIPA1L1 SKIC3 SKOR2 SLC10A5 SLC17A4 SLC22A13 SLC25A17 SLC25A47 SLC2A8 SLC33A2 SLC35B1 SLC3A2 SLC5A3 SLFN12 SLFN12L SLPI SMARCC2 SMC4 SMG6 SMIM24 SMOC2 SMOX SMURF2 SNAPC4 SNTA1 SNTB2 SNX25 SOBP SOS1 SPAG11B SPATA25 SPATA31H1 SPG7 SPHKAP SPINK5 SPIRE1 SPOPL SPTBN2 SREBF2 SRFBP1 SRRT SRSF1 SSRP1 ST6GALNAC1 ST6GALNAC4 STAT6 STK32C STON2 STRBP STX19 SUCLA2 SUDS3 SULT1A2 SULT1C3 SUSD6 SYDE2 SYNE1 SYNE2 SYNJ2 SZT2 TAF1 TAF1D TAF2 TAFA2 TANC1 TANGO2 TANK TAPBPL TARS3 TASOR2 TBC1D23 TBC1D8B TBK1 TCAF1 TCEAL9 TCF25 TCTN1 TDRD6 TEKT5 TENT5B TESK2 TEX11 TEX9 TFAP2D TG THBS2 THOC1 THOP1 TIGD1 TLE4 TMC6 TMEM126B TMEM17 TMEM51 TMEM9B TMTC2 TNIK TNPO1 TNS1 TOMM70 TRANK1 TRAP1 TRIM47 TRIM50 TRIO TRIP12 TRO TRPM2 TRRAP TSC2 TSEN2 TSNAXIP1 TSPYL5 TTC21B TTC7A TTL TTLL11 TTLL3 TTN TUT7 TWF1 TWSG1 UBL4B UBOX5 UCHL5 UGGT1 UGP2 UGT2A1 UGT3A2 UNC13B UNC5D UNC80 UPP1 UQCC3 UROD USP36 UTP23 VAV2 VEZT VGLL4 VMO1 VPS13D WDFY3 WDR38 WDR43 WDR54 WDR59 WWC1 XAF1 XIRP2 YIPF5 YME1L1 ZAN ZBTB11 ZBTB7A ZC3H11A ZC3H13 ZCWPW1 ZFP64 ZFYVE9 ZMAT2 ZMYM6 ZNF106 ZNF177 ZNF23 ZNF280C ZNF300 ZNF343 ZNF385B ZNF440 ZNF491 ZNF518A ZNF528 ZNF529 ZNF534 ZNF579 ZNF580 ZNF599 ZNF621 ZNF626 ZNF648 ZNF668 ZNF674 ZNF714 ZNF836 ZNF839 ZNF850 ZSCAN30 ZSWIM4

Column: 13287_2025_4281_MOESM1_ESM.xlsx-Proteins-Gene_Symbol
Genes (1048): A2M ABCA1 ABCA4 ABCA7 ABCB11 ABCC10 ABCC11 ABCC5 ABHD13 ACAA1 ACACB ACAD8 ACAD9 ACOT13 ACP2 ACTB ACTN4 ACTR2 ADAD2 ADAM30 ADAMTS18 ADAP2 ADCK2 ADCY10 ADCY5 ADGRD1 ADGRG4 ADH6 AEBP1 AEN AFDN AFG2A AGBL3 AGBL5 AGO2 AGPAT5 AHCTF1 AHI1 AHNAK AHNAK2 AIP AK8 AKAP8L AKAP9 ALDH4A1 ALDH6A1 AMD1 AMOTL2 AMPD2 AMY1A ANAPC1 ANAPC5 ANKAR ANKEF1 ANKMY1 ANKRD11 ANKRD13A ANKRD20A1 ANKRD30A ANKRD36B ANKRD55 ANKS6 ANLN ANO4 ANTKMT AP3D1 AP4E1 APBB1 APOB APOBEC3B APOE APOL1 APOL4 AQP9 AQR ARFGEF1 ARHGAP24 ARHGAP39 ARHGAP40 ARHGAP5 ARHGEF17 ARHGEF40 ARID4B ARL6 ARNT ARRDC2 ARSI ASB16 ASCC2 ASPM ASXL1 ATAD2B ATAD5 ATF6 ATG2A ATP13A1 ATP2B2 ATP6V0A1 ATP6V1C1 ATP7A ATRX AXDND1 B3GALT6 B4GALNT3 BCAS3 BCAT2 BDH2 BDP1 BHLHE40 BICD1 BIVM-ERCC5 BMERB1 BMPER BPI BPTF BRAF BRCA1 BRCA2 BRD10 BRSK1 BTBD7 BTN1A1 C10orf120 C10orf71 C14orf93 C15orf62 C19orf53 C1QTNF8 C1orf116 C22orf39 C2orf42 C3AR1 C4orf33 C9orf72 CA1 CACNG7 CALCR CALHM4 CAMSAP2 CARD10 CARS2 CASK CASP8AP2 CASTOR1 CCDC146 CCDC190 CCDC33 CCDC77 CCDC80 CCDC81 CCL16 CCNC CCT2 CD101 CD40LG CD47 CD79A CDC16 CDC20 CDC42BPB CDC42BPG CDH17 CDH23 CDK5R2 CDK5RAP2 CDYL CELF3 CEMIP CENPQ CEP104 CEP295 CEP350 CERS3 CFAP20DC CFAP47 CFAP54 CFAP99 CFTR CHAMP1 CHD2 CHD4 CHD7 CHRM2 CHRM4 CHST15 CHST7 CIZ1 CLASP2 CLCN2 CLPB CLSTN3 CLTC CNTN1 COA8 COL6A6 COL7A1 COMMD3-BMI1 COPS4 COPZ1 CPLANE1 CPSF2 CPT1A CPT1B CPVL CRACD CREBBP CROCC CRTC1 CS CSDE1 CSH2 CSRP1 CTDP1 CTNNB1 CUBN CWF19L1 CWH43 CXCL13 CYB561D2 CYFIP2 CYP1A2 CYP26A1 D2HGDH DAOA DBR1 DCAF6 DCC DCLRE1C DCTN2 DDHD1 DDI2 DDIT4L DDX19A DDX21 DDX24 DDX52 DDX54 DDX59 DENND1B DENND3 DENND4B DET1 DHRS7 DICER1 DLC1 DLGAP2 DMBT1 DMXL2 DNAH10 DNAH12 DNAH17 DNAH2 DNAH5 DNAI4 DNAI7 DNAJA4 DNAJC13 DNAJC2 DNAL1 DNM1 DNM1L DOCK11 DOCK2 DOCK3 DONSON DPEP3 DPP6 DPY19L1 DPYSL5 DRD3 DRD4 DSG1 DTHD1 DUSP11 DYNC1H1 DYRK3 E2F8 EDA EDRF1 EFCAB5 EFNB1 EFS EGF EHBP1 EHD4 EIF3B EIF3CL ELAPOR2 ELFN2 ELP6 ENDOV ENO1 EOMES EPB41L1 EPB41L4A EPCIP ERC1 ERCC3 ERCC6L ERLEC1 ESCO2 ESM1 ESPN ESRP2 ESRRG ESYT2 EVPL EXD3 EYS F5 F7 F8 FAM120A FAM149B1 FAM228B FAM234A FAM47E FAM78B FAM90A12 FANCD2 FBXL12 FBXL20 FBXO47 FCGR2A FER1L5 FER1L6 FGD6 FILIP1L FITM2 FLNB FLT3LG FMNL1 FMNL2 FNDC1 FOXD1 FOXF2 FREM1 FREM3 FRG2B FRMD1 FRMD4A FRMD4B FRMD5 FSD2 FUZ FYN GAB4 GALNT2 GALNT5 GAS6 GBP1 GBP5 GBP7 GCK GDF3 GET1-SH3BGR GIPR GLP1R GLP2R GLRB GNAS GPALPP1 GPATCH2L GPR143 GPR179 GPR37 GRAP GRIA4 GRIN2C GRIN2D GSG1 GTF2E2 GTPBP2 GUCY2F H1-2 H1-3 H2AZ1 H4C11 HACD1 HACE1 HAT1 HEATR4 HEATR9 HECTD1 HERC2 HINT1 HIVEP1 HLA-C HLA-DPB1 HMCN1 HNRNPA3 HNRNPLL HNRNPUL1 HOXB7 HPGD HPS5 HSD11B2 HSD17B11 HSD17B4 HTR1F HTRA2 HYAL4 HYDIN IBA57 ICE1 IDH3G IFI16 IFNL4 IFT140 IFT70A IGF2BP3 IGF2R IGFBP5 IGLL1 IL17RE IL4I1 INPP5F IPO8 IPO9 IQCF1 IQCN IRAG1 ISOC1 ISX ITGA1 ITGB8 ITPR1 ITPR2 ITSN1 ITSN2 IWS1 JAK1 JAKMIP3 JPH1 JRK JUP KANSL3 KCND2 KCNE1 KCNG2 KCNG4 KCNH8 KCNK18 KCNT2 KCNV2 KCTD10 KDM2A KDM3A KDM3B KIAA0319 KIAA0586 KIAA0753 KIAA1210 KIF15 KIF26B KIFAP3 KIFC3 KIZ KLF10 KLHDC4 KLHL13 KLHL29 KLHL33 KLK13 KMT2B KPNA7 KRT72 KRT73 KSR2 LAMA3 LAMC3 LBX2 LCOR LDHA LENG8 LGI4 LIG1 LLGL2 LMNTD1 LMOD1 LOC400499 LONP2 LOXHD1 LPCAT2 LRGUK LRP5 LRRC10B LRRC53 LRRC63 LRRC69 LRRFIP1 LRRIQ1 LRRK2 LRRTM4 LRTM3 LSM1 LSM5 LUC7L3 LYN LYST LYVE1 MACF1 MAGED1 MAGEL2 MAN2A1 MAOB MAP3K1 MAP3K14 MAP3K15 MAP3K3 MAP3K4 MAP3K5 MAP3K6 MAP4 MAP4K5 MAPK8IP3 MAPK9 MAPRE2 MARK3 MAST4 MCM7 MCOLN2 MCPH1 MED13 MED29 MED30 MEF2B MEGF6 MFAP1 MFN1 MFSD6L MICAL3 MICU1 MIDEAS MIF4GD MIPEP MISP3 MKI67 MKRN2OS MLH3 MLST8 MMP19 MMP9 MMRN1 MORC4 MOS MOSPD3 MPHOSPH10 MPPED2 MROH2B MROH5 MRPL16 MRPL23 MRPL44 MRPL51 MRPS25 MRPS26 MSX1 MT-CO2 MT-CYB MT1G MT2A MTFR2 MTRES1 MTX3 MUC16 MUC5AC MVP MXRA5 MXRA8 MYBPHL MYCL MYH15 MYH2 MYO18A MYO3A MYO5C MYORG MYOT MYPN MYT1L MZT2B N4BP3 NAALADL2 NAGPA NALCN NAV2 NBAS NBPF1 NBPF10 NBPF4 NCAPG NCOR2 NDRG4 NDUFA3 NDUFB4 NDUFC2-KCTD14 NDUFV1 NEB NEDD4 NEDD4L NEIL1 NEK11 NEK4 NEMF NFATC1 NIN NKIRAS2 NLRP14 NLRP6 NOD1 NOL8 NOL9 NOLC1 NOP2 NPEPPS NPR2 NPVF NR1H2 NSF NT5DC1 NTRK2 NUB1 NUDT16L1 NUDT5 NUGGC NUP107 NUP85 NUP88 NUP98 NXPE2 OAS3 OCIAD2 ODAD3 ODF2L OIP5 OPN1SW OR10J4 OR1D2 OR4A16 OR4A5 OR4S2 OR52A1 OR52N1 OR5H15 OR6T1 OR8D4 OR8G1 OVOL3 OXLD1 P2RX6 PACS1 PAFAH1B1 PAGE2B PARP12 PAXX PCDHGA10 PCK1 PCNT PDIA2 PDLIM7 PDS5B PDZD2 PDZD8 PEPD PGP PHETA1 PHF20 PHF20L1 PHF3 PHLDB2 PHLPP1 PHOSPHO1 PHRF1 PIAS1 PIBF1 PICALM PIEZO2 PIK3C3 PIK3CB PIP4K2C PIP5K1A PIP5K1C PITPNM2 PITRM1 PIWIL1 PKD1L3 PLA2G6 PLCB1 PLCE1 PLCH2 PLCL2 PLEKHA7 PLEKHH3 PLEKHO2 PLK2 PLXNA4 PMAIP1 PNLIPRP3 PNPT1 POC1A PODNL1 POGLUT1 POLR2A POLR3E POMT1 POTEF POU6F1 PPARGC1A PPFIA3 PPID PPP1R15A PPP1R35 PPP1R3C PPP2R5A PRDM8 PRG4 PRICKLE1 PRKCH PRKD3 PRKDC PRKN PRMT1 PROSER3 PRPF31 PRPF6 PRPSAP1 PRR12 PRR16 PRRC2B PSMA3 PSMD6 PSME4 PSRC1 PTEN PTP4A2 PTPRJ PTPRN2 PTPRS PTX4 PXMP2 PXYLP1 PYROXD2 QARS1 RAB2A RAB3IL1 RAB8B RAI1 RAI14 RALGAPA1 RANGAP1 RAP1GAP2 RASA1 RASGRP2 RASGRP3 RC3H2 RCOR3 RERG RERGL REXO1 RFPL4B RFX1 RGPD6 RGS3 RHEB RHOA RHOH RIF1 RIGI RIMS2 RIOK1 RNASEH2B RNF111 RNF130 RNF148 RNF167 RNF170 RNF19B RNF4 RO60 ROCK2 ROS1 RPAP3 RPGRIP1 RPL10 RPL7L1 RPLP0 RPRD1B RPS2 RPS23 RPS4Y1 RRS1 RSAD2 RTN1 RTTN RWDD4 RYBP SACK1E SAE1 SAMD12 SAMD14 SAMD3 SAMD9L SAMSN1 SAP30BP SBF2 SCAF4 SCEL SCML4 SCN7A SCRIB SEC24A SEMA3D SENP6 SERPINA9 SETD1B SGIP1 SGK1 SGO2 SGSM2 SH2D2A SH3TC1 SHANK1 SHH SHISA2 SHISA7 SHISA9 SIPA1L1 SKIC3 SKOR2 SLC10A5 SLC17A4 SLC22A13 SLC25A17 SLC25A47 SLC2A8 SLC33A2 SLC34A1 SLC35B1 SLC3A2 SLC5A2 SLC5A3 SLFN12 SLFN12L SLPI SMARCA4 SMARCC2 SMC4 SMG6 SMIM24 SMOC2 SMOX SMURF2 SNAPC4 SNTA1 SNTB2 SNX25 SOBP SOS1 SPAG11B SPAG16 SPATA25 SPATA31H1 SPG7 SPHKAP SPINK5 SPIRE1 SPOPL SPTBN2 SREBF2 SRFBP1 SRRT SRSF1 SSBP1 SSRP1 ST6GALNAC1 ST6GALNAC2 ST6GALNAC4 STAT6 STK32C STON1-GTF2A1L STON2 STRBP STX19 SUCLA2 SUCO SUDS3 SULT1A2 SULT1C3 SUSD6 SV2A SYDE2 SYNE1 SYNE2 SYNJ2 SZT2 TAF1 TAF1D TAF2 TAFA2 TANC1 TANGO2 TANK TAPBPL TARS3 TAS2R60 TAS2R8 TASOR2 TBC1D23 TBC1D8B TBK1 TCAF1 TCEAL9 TCF25 TCTN1 TDRD6 TEKT5 TENT5B TESK2 TEX11 TEX9 TFAP2D TG THBS2 THOC1 THOP1 TIA1 TIGD1 TLE4 TMC6 TMC8 TMCO5A TMEM115 TMEM126B TMEM17 TMEM51 TMEM9B TMTC2 TNFAIP3 TNIK TNPO1 TNRC6A TNS1 TOMM70 TRANK1 TRAP1 TRIM47 TRIM50 TRIM69 TRIO TRIP12 TRO TRPM2 TRRAP TSC2 TSEN2 TSLIG3A TSLIG3C TSNAXIP1 TSPYL5 TTC21B TTC7A TTL TTLL11 TTLL3 TTN TUT7 TWF1 TWSG1 UBL4B UBOX5 UCHL5 UGGT1 UGP2 UGT2A1 UGT3A2 UNC13B UNC5D UNC80 UPP1 UQCC3 UROD USP36 UTP23 VAV2 VCAM1 VEZT VGLL4 VMO1 VPS13D VPS18 VSIR WDFY3 WDR38 WDR43 WDR54 WDR59 WWC1 WWC3 XAF1 XIRP2 XRCC1 YIPF5 YME1L1 ZAN ZBTB11 ZBTB48 ZBTB7A ZBTB7C ZC3H11A ZC3H13 ZCWPW1 ZDBF2 ZFP64 ZFYVE9 ZMAT2 ZMYM6 ZNF106 ZNF134 ZNF177 ZNF23 ZNF280C ZNF300 ZNF343 ZNF385B ZNF440 ZNF491 ZNF518A ZNF528 ZNF529 ZNF534 ZNF579 ZNF580 ZNF599 ZNF621 ZNF626 ZNF648 ZNF667 ZNF668 ZNF674 ZNF714 ZNF836 ZNF839 ZNF850 ZNFX1 ZNRF1 ZSCAN30 ZSWIM4
